Paper: PMC12193055
Gene lists read by software from the paper's tables and supplementary files (Rummagene). Names were converted to human gene symbols, whatever the organism studied; row order is not kept.

Column: healthcare-13-01458.nxml-Table_A1-Model
Genes (5): C3, C5, C4A, C6, C2
